Paper: PMC13555550
Gene lists read by software from the paper's tables and supplementary files (Rummagene). Names were converted to human gene symbols, whatever the organism studied; row order is not kept.

Column: mmc1.pdf-0-Antibody; mmc2.pdf-10-Antibody
Genes (13): SELL, CD7, CD24, NCAM1, CCR7, PTPRC, FCGR3B, CD5, CD14, CD33, CD4, CD69, NCR3
